Source: Rummagene, which extracts columns of genes from supplementary tables. Genes are given as human symbols even where the study used another organism, and not in the table's order.

Genes (26): ASXL1, BCOR, CBL, CEBPA, DDX41, DNMT3A, EZH2, FLT3, GATA2, IDH1, IDH2, KIT, KMT2A, KRAS, NF1, NPM1, NRAS, PTPN11, RUNX1, SMC1A, SRSF2, STAG2, TET2, TP53, U2AF1, WT1
Column: BLOODA_ADV-2026-020609-mmc1.pdf-1-Unnamed_0

Paper: PMC13770602
